Gene lists read by software from the paper's tables and supplementary files (Rummagene). Names were converted to human gene symbols, whatever the organism studied; row order is not kept.

Genes (5): ANGPT1, FGF2, VEGFA, MAPK3, AKT1
Column: ijms-22-02632.nxml--Primer_Name
Caption: qRT-PCR were obtained from Cosmogenetech (Seoul, Korea), and the primer sequences are shown in **Table 1**  Primer sequencesVEGFANG-1IGF-1FGF-2PI3KAKTSpred-1ERK1

Paper: PMC7961484
